Source: Rummagene, which extracts columns of genes from supplementary tables. Genes are given as human symbols even where the study used another organism, and not in the table's order.

Genes (7): CD81 CD9 GAPDH MLKL RIPK1 RIPK3 TSG101
Column: DataSheet1.pdf-0-Antibody

Genes (5): BGLAP MLKL RIPK1 RIPK3 RUNX2
Column: DataSheet1.pdf-2-Antibody

Paper: PMC12547990
